Paper: PMC3276553 (part 2 of 2)
Source: Rummagene, which extracts columns of genes from supplementary tables. Genes are given as human symbols even where the study used another organism, and not in the table's order.

Column: pgen.1002517.s015.xls-Endo_CA-Gene_Symbol
Caption: in cancer, and prognostic MESC CpGs that are hypomethylated in poor outcome tumour samples (**Table S5**)  Overlap between MESC CpGs with stable methylation levels in normal tissue and that become hypomethylated in cancer with the top ranked 1,000 prognostic MESC CpGs that are hypomethylated in poor outcome samples in endometrial, breast, ovarian, and cervical cancers.(XLS)  Click here for additional data file
Genes (97): TOR1B CCER1 PTGDS ASZ1 NME8 DND1 SERPINB3 TP73 IL34 SLC22A16 KRTAP5-9 SLC39A5 TCL1A SOST EZHIP SBSN CDH13 AGT CFAP46 MGAT1 SLC16A8 DPM1 DDX43 C3 FGR OSM CCL19 TCP11 SOX10 NDUFA8 S100P TULP2 GAGE4 CETN1 TLR9 SPATA22 PILRA DCAF12L1 ZDHHC19 MAPK4 PPP1R14A RBMXL2 CD33 EPB42 HELZ2 MEOX1 TMEM40 LBP LCN2 WIPF1 CEACAM6 P2RX1 SBNO2 AVPR2 CACNG6 MYOG CALN1 ATP1A4 AFF3 KCNB1 PAGE4 SERPINC1 CDSN BAGE KRT36 ADGRB1 TSHZ3 GPR142 KRTAP8-1 HGFAC SLC47A2 FAM3D MYL7 APOBEC3H MYOZ1 SLC12A3 OR3A1 AVP ATP6V1G2 IGSF11 ACAP3 CYP17A1 PIGH GRK1 DBH PSG2 KCNG2 PRLH CALML3 CYP11A1 PIK3C2B PGC TRAF3IP3 GUCA2B KLK8 SLCO2B1 H2BC12L

Column: pgen.1002517.s015.xls-Ovarian_CA-Gene_Symbol
Genes (79): ATM NDUFA8 ASPRV1 TMEM40 APLP1 ARHGAP9 ATF5 KCNG2 SSNA1 SASH3 C19orf18 MAEL TULP2 SPATA22 PTGES2 DLGAP4 KIF3B SLFNL1 MAGEC1 TPTE SERPINF2 CALML5 EZHIP CDSN HCAR3 CLCNKA OR3A1 SLC12A3 PLCG2 TCP11 CFAP65 INMT ATP6AP1 TTLL10 TAS1R2 PROKR1 EVPL DPM1 FAM47B CHFR CETN1 CALML4 EPB42 H3-4 DDX43 CAMP CRYBB3 GPC2 TOR1B SIL1 APOM GRM2 NELFE RBM14 CYP2A6 THEMIS2 H1-8 SLC22A12 ITLN2 TRIM29 ABHD11 ADCY7 SSTR5 SPATA25 AGRP TLR9 NAIF1 IL36RN RCN3 RBMXL2 TP73 AGT ZDHHC4 UCP3 ODAD1 NAPRT NME8 ATP1A4 TFF3

Column: pgen.1002517.s015.xls-Cervical_CA-Gene_Symbol
Genes (208): NAA16 SERPINF2 ITGB1BP2 ARHGEF18 GJB4 CASQ2 S100A13 ACTL8 RWDD2B CRYBA4 JAKMIP3 HMGCS2 AVP CYP4F12 LAMC3 PTGDS TTLL11 CTAG2 CLEC4G HEATR9 SETX IL36RN CST7 CCL17 SAXO1 MRPL28 PTPN18 OXA1L PCBP3 TP73 ANXA8L1 KRTAP5-9 PRKAG3 UBE2V2 ATP1A4 GH2 PAEP INS SURF1 ZDHHC4 FGF21 FOXI1 WFDC12 CEBPE SLC27A5 SKAP1 NCAN FAT2 TPSB2 OLFM1 NHLH1 SLC22A16 CLDN17 PHLDB2 ATP10A DNAJB1 TPO FUOM LY6G6C TREML2 PECAM1 SLC6A11 CDH13 POTED PXMP2 CMKLR1 PHF20 PMM2 CACNB1 KISS1 IL34 ANKRD30A KIF25 POR MATK KCNG2 LILRB4 CYP4F2 ODF2 TBX10 IGSF11 TRPV5 PRF1 MTPAP SERPINB3 H2BC12L TULP2 PLA2G2F CD22 SERPINA3 AVPR2 LCE5A CCL7 PRSS50 GAS6 KRT73 LYPD4 AANAT KLHL40 PILRA CFAP46 MCM5 WFDC10B CTRB1 APLP1 GDF11 SAXO5 DNAH17 KRT31 SLC35F6 PADI3 ITLN2 PROKR1 CBFA2T3 HOGA1 SIRPD CNTD1 CIMAP1D HTR3C DNM1L FCGR3B GJA3 SEMA3B ACY1 TSPAN16 CALN1 KRT75 MT1B CA5A CORO2B MATN4 OLAH DYRK4 HLTF PTDSS2 DEFA3 SLAMF9 TBC1D21 EAPP PIGH S100A1 ANK3 PLXNA4 ASIP SURF2 APLNR KEAP1 SLC10A3 KCNB1 LSP1 ATF5 KRT82 SMCP RBM15B ENTHD1 RB1 FKRP S100A11 HPS1 CELA3A GABRG3 KRT71 ADGRG5 SPATS1 DEFA6 CCDC116 TP53TG5 NKG7 TLN2 CMBL VEGFB SPRTN MUC5AC PUS7L OTUD6A MLXIP PLA2G2D LDB1 SOD3 GTF3C3 CXCR2 RAX2 SNRPD1 CIROZ DLGAP4 NAA10 WIF1 PSG6 FCN1 TMEM61 GJB1 SLC22A2 NOP16 NUCLEOLIN ULK1 RLN3 CNGB1 INO80C SERPINA10 CATIP LYSMD4 TPCN2 PTGES2 GPR148 CCDC42 PLEKHH2 SSTR3 APOA2

Column: pgen.1002517.s015.xls-Breast_CA-Gene_Symbol
Genes (127): KCNJ12 FTMT KCNB1 GSDMB HELZ2 IFI35 ATM CYP17A1 P2RX3 STK31 N4BP2 PLA2G2E REDIC1 SCT ASB16 IL34 PAN2 PLCG2 CALN1 MRAS DEFA3 GCOM1 SERPINB3 FCRLB FAM107B SYNPO2L TSPAN3 GPR148 HCFC1 SOFU1 RTP3 OR2C1 ORM2 ZSCAN4 TMED6 DMBX1 PITPNM3 F11R TLN2 TCP11 S100A11 ADORA3 LILRA5 KIF3B CLINT1 TMEM86B RUNX3 USP29 MAGEA10 TBX10 PRKAG3 SLC36A3 AOC2 OR2V2 GGTLC1 MAPK4 RNF17 TPCN2 NME8 CNTD1 GINS1 ALX3 TRIM60 PSG2 A1BG CX3CR1 PRSS38 CEACAM1 ENTHD1 F2 DND1 PIK3C2B SHBG NPPA CYP2D7 ATP10A CLEC4A MTCL1 KLF1 CAV3 TPO STK11 GADL1 BBS1 RLBP1 OR8B8 BECN1 OPN4 MRPL28 ANKRD7 CNGB1 NAPRT KCNH6 GPR45 CACNG5 PABPN1 SOX30 BRDT PRSS50 MIIP NHLH1 CILP GCK BAGE KRTAP8-1 ADCY9 PRR14L CHFR TTLL3 LCE5A MCPH1 HEATR4 PSORS1C2 KLF2 MCM5 FAM47B ECM1 SLC27A5 NLRP4 LIM2 CAMP SLC25A31 DEFA6 AADAC TSHZ3 RAB42 GDPD3
